Paper: PMC12505154
Source: Rummagene, which extracts columns of genes from supplementary tables. Genes are given as human symbols even where the study used another organism, and not in the table's order.

Column: v1.xml-Table_1-iFCo_Cell
Genes (20): TUBA1B, TUBB3, MAP1B, PPIA, ACTC1, CKB, TUBB4B, HSP90AB1, HSPD1, PKM, ENO1, VIM, HSPA8, ACTBL2, TUBA1A, EEF1A1, HSP90AA1, DPYSL2, TUBB2B, TUBB

Column: v1.xml-Table_1-2D_iFCc_SuEV
Genes (20): H2BC11, TUBB, CLTC, ACTBL2, TUBB2B, ANXA5, TNC, COL6A3, H4C11, LAMC1, TUBA1B, ENO1, LGALS3BP, TUBA1A, MYH9, ANXA2, FN1, ANXA6, VCP, H2BC14

Column: v1.xml-Table_1-iFCo_MBV
Genes (20): H3C1, TUBA1A, H4C11, TUBB3, H2BC11, TUBB, TUBB2B, H2BC14, KRT9, KRT1, ACTBL2, ANXA5, TUBB6, TUBB4A, MYH9, MYH10, TUBB4B, TUBA1B, H2AC18, CLTC

Column: v1.xml-Table_1-iFCo_SuEV
Genes (20): NID1, H4C11, HSPA5, TUBA1A, ALB, ACTBL2, TUBB, TUBB3, H2BC11, TUBB2B, LAMB1, LAMC1, MYH10, KRT9, KRT1, KRT10, LAMA1, TUBA1B, ENO1, H2BC14

Column: v1.xml-Table_1-iHCo_SuEV
Genes (20): LGALS3BP, KRT10, ACTBL2, TUBA1A, H2BC14, ALB, TUBB3, TUBB2B, KRT9, TUBA1B, LAMC1, NID1, H4C11, LAMB1, KRT1, TUBB4B, TUBB, H2BC11, ACTC1, LAMA1
